Paper: PMC8873019
Gene lists read by software from the paper's tables and supplementary files (Rummagene). Names were converted to human gene symbols, whatever the organism studied; row order is not kept.

Column: 41380_2021_1243_MOESM15_ESM.xlsx-FigS2_iPSC_qPCR-Unnamed_6; 41380_2021_1243_MOESM15_ESM.xlsx-FigS2_iPSC_qPCR-Unnamed_11
Caption: Figure legends and Table S12. Raw data for all figures are provided in Table **S13**  Table S13
Genes (5): LIN28A, SOX2, POU5F1, KLF4, NANOG
